Source: Rummagene, which extracts columns of genes from supplementary tables. Genes are given as human symbols even where the study used another organism, and not in the table's order.

Genes (11): HDAC11, HDAC9, HDAC8, HDAC5, HDAC10, HDAC1, HDAC2, HDAC6, HDAC3, HDAC7, HDAC4
Column: pharmaceuticals-15-00438.nxml--HDAC
Caption: analysis indicated an inhibition by gossypol for all HDACs ranging from 56.0 to 82.7% (**Table 1**)  Gossypol-induced inhibition of individual HDAC isoenzymesHDAC class IHDAC1HDAC2HDAC3HDAC8HDAC class IIHDAC4HDAC5HDAC6HDAC7HDAC9HDAC10HDAC class IVHDAC11

Paper: PMC9028974
